Paper: PMC9617736
Source: Rummagene, which extracts columns of genes from supplementary tables. Genes are given as human symbols even where the study used another organism, and not in the table's order.

Column: OMCL2022-4031008.nxml--Gene
Caption: antitumor activity by interfering with these pathways. The molecular docking information is provided in **Table 1**  Binding energies between PPI and β-catenin, p53, PI3K, PPARα, AKT, and GSK-3β based on molecular docking informationCTNNBIP1TP53PIK3R1PPARAAKT1GSK3B
Genes (6): TP53, PIK3R1, AKT1, CTNNBIP1, PPARA, GSK3B
